Paper: PMC6959041
Gene lists read by software from the paper's tables and supplementary files (Rummagene). Names were converted to human gene symbols, whatever the organism studied; row order is not kept.

Column: jcav11p0716s1.csv--Unnamed_0; jcav11p0716s1.csv--symbol
Caption: Table S1: DEGs of GSE63678  Click here for additional data file
Genes (993): APBB1, CMC2, GCA, PLCH1, LRRC1, DST, CLDN7, PLA2G4C, RCC1, PIK3R3, NDN, BMERB1, CYBA, NCAPH, GRHL2, TRIM9, ARHGEF10, PSMB8, MELK, GFUS, LAD1, SLC7A1, MPDU1, ZNF160, KCNN4, FNBP1, BCHE, ARMC9, PSENEN, MLF1, ESR1, NAP1L3, VSTM4, CA11, FAT1, AQP1, EPB41L3, WSB2, SPINT1, COL4A6, MXRA8, PLEKHB2, TGFBR3, FAM110B, SAT1, PLLP, PTGS1, SDC1, EPCAM, GSDME, DIP2C, EFNB3, DSC2, ENPEP, ADAMTS5, DCX, LTBP4, BNC2, DHFR, PARP8, SELENOP, NFE2L3, SOBP, AP1M2, GATA6, NDP, BACH2, CDK1, SMYD2, DSP, ACLY, DLAT, TRO, PALM, GPLD1, KRIT1, MTHFD2, ECHDC3, CLK1, PLN, KIF2A, LGMN, KIF18B, SLC25A15, LY75, ZFPM2, ESPL1, ABCA8, CREB3L2, MT1HL1, C1orf116, PDLIM4, KIDINS220, GRK5, NMT2, TMC6, ETHE1, RUNX1T1, EDNRA, ASPM, MAF, CDC7, COLEC12, IFI27, PTGIS, FOXO1, PDE1A, WFDC2, MECP2, SHC2, HERC5, SLC7A11, PDIA3, C14orf132, TTK, SPARCL1, GNAL, EML2, AHNAK2, KRT8, LRRC49, IFI6, PCNA, PPP1R12B, TNS2, HLA-DMB, AURKA, MYO15B, TRPC1, CCND1, TIMP3, EPB41L4B, CAV1, SYT11, HTR2B, EIPR1, SYT17, NLRP2, MMP9, SNRK, RADX, SHISAL1, KIF4A, ZNF394, PRKCA, FOXL2, NRAS, GABBR1, MAGEH1, FGFR2, SNCA, TCEAL2, PTTG1, GPR22, IDH2, KIF18A, SHCBP1, TMEM35A, CRIP1, TNFRSF12A, PMP22, NR1D2, LYZ, NUPR1, BUB1B, TACC3, AKT3, CENPM, MEF2C, ADCY7, FAM117A, BHMT2, CAVIN2, SH3BGRL3, PLPP2, ZFTA, H2AC6, RAD51AP1, TIE1, PLCL2, ARMCX2, ANXA2, KCNJ8, SPINT2, SIM2, PRKX, MRPL13, MXRA7, PDPN, CTSZ, RNASET2, TMED3, NRXN2, SERINC5, STK17B, E2F5, INSR, CDC25A, KDR, RAB20, BEX4, USP18, NUSAP1, GPI, PTPN22, TP53I3, CEP68, BEX1, PHF1, ENPP1, RNF144A, CENPF, ZDHHC14, MRPL15, PTBP3, PRELID3B, MCCC2, EZR, ATAD2, MIF, RAMP1, ATRNL1, BLM, TROAP, WNT2, JAM2, OLFML3, SUN1, TNNC1, UCHL3, IDH1, FAM107A, GOT1, OSBPL1A, DLX5, LARP6, PSMD14, MDFIC, PRSS8, TPD52L1, RAD54B, NUMA1, KCNMB1, KDELR2, GFPT2, ATG14, MAP7, LMOD1, NCAPG, CHRD, CTSF, OAS3, ZDHHC17, LGR4, MEIS2, SMPDL3B, CALML4, CENPE, KCNK3, NBEA, LOC728392, CCDC181, RPS6KA2, LDHA, LMNB1, CDH13, ADGRG2, IQGAP2, MTARC1, INPP5A, FBXL7, ARPC1B, ARHGAP6, ISG20, PGK1, FUT2, HOXD11, DRC9, TGFB1I1, EHBP1, PKP3, ADARB1, GGH, TFAP2A, GPR137B, ADGRE5, DNAJC15, CIRBP, STIL, IL1RN, TBL1X, MCM4, GATA2, NFATC1, PKIG, ABCA6, LRBA, PPP1R3C, TNS1, NCF2, CEP55, PER3, ANXA3, IRS1, ANXA1, PRR16, FHL1, AASS, PCLAF, MAD2L1, CBX7, PAQR4, NEFM, SEL1L3, CRBN, MPZL2, HOXA5, CASP4, OSR2, RERE, BAX, PGAP4, KIF14, KIF23, BEND5, VTCN1, HSPB7, ZNF426, TM7SF2, GFPT1, MXRA5, GAS6, IFI44L, SCO2, CKAP2, PTPRD, OCLN, PLAGL1, ENPP4, RNASEH2A, OIP5, CCNB2, TFRC, CDK17, CTSK, RGS2, BUB1, GAPDH, MEIS1, TPX2, TXN, ECT2, PEG3, LRRC59, ERG, MAPK10, CXCL12, SATB1, NPR2, NQO1, PTGFR, TKT, TRHDE, CLCF1, PTPRN2, PRKCZ, ARMCX1, CDCA3, BSPRY, CCNE1, FCGR3B, THRA, LYPLA1, ADCY9, ZC3H7B, LRRC8B, STON1, TNC, SULF1, MALT1, CD2AP, TRAF4, ME3, CHEK1, TIGAR, NMU, EFCAB11, MAP2K6, DLGAP5, RPS6KA1, CIB1, TUBG1, BIRC5, PYCARD, ECM2, ZEB1, PPIC, ADAMTSL3, PDP1, EIF4E, SOX15, FDXR, RUFY3, CENPU, JPT1, IRS2, H2BC5, CDCP1, ATP1A1, IFI44, MYO1B, MCM10, STS, GCH1, UBE2C, PTPN3, SOWAHC, CXCL10, MYO5C, DTL, VDAC1, RFTN1, SORD, NEDD4, LRP8, DSG2, NME1, LIAS, RIPK2, SFRP4, CDC42EP3, HLF, CNDP2, LAMC2, DENND2D, RAI2, HS3ST1, CYB5A, PTPN13, GNG11, DCHS1, REEP1, SQOR, ELOVL6, SLC1A3, ST14, ACOT13, CACNB3, EFEMP1, ATP8B4, PRR15L, UBE2S, GDF15, EPM2AIP1, SSBP2, RIDA, IDO1, TPD52, KIF15, N4BP2L1, PCBP3, ASF1B, UST, ABCC3, FLCN, CPEB1, PCCB, POU6F1, GNA15, ALOX5AP, ARL4C, TMPRSS4, CD24, FEN1, EREG, ZNF430, GPRASP1, APOBEC3B, TAP1, LCAT, FAM8A1, GSPT2, TPST1, SREK1IP1, MITF, POLQ, NDRG2, DENND2A, SLC26A2, ZBED2, DPP3, SEC23B, PPP1R13L, CLDN4, RASL12, BLNK, PAX8, UBL3, MMRN2, STAT1, EZH2, NCALD, BMAL2, TSPYL4, MAOB, TMC5, SLC27A2, SDF2L1, KLF5, ARHGEF5, FA2H, ACACB, HGD, FGF7, HDGFL3, TPI1, ABI3BP, NUAK1, SAMHD1, GALNT10, SLC29A2, TACSTD2, TBC1D1, TAGLN2, SERPINB1, KANK2, E2F8, PDZRN3, CENPN, SLC24A3, KLF11, GATAD1, HK2, SLC35F2, ESRP1, ERO1A, CDKN2A, AURKB, TSPYL5, SPA17, WASF3, PHLDA2, DIPK1A, FAM184A, CLDN5, SERPINB3, CXADR, NDC1, DUSP14, PSD, TBC1D2B, S100A3, HSPA4, HDAC5, RNF38, HTATIP2, BST2, ELF3, PTPRR, EFS, TULP3, CHPT1, ANG, TJP3, FGF13, AR, NUDT21, KDELR3, COBLL1, RBM47, NDRG4, ADAM9, NR2F2, SVIL, APOD, CAP2, MKI67, CLIC5, CDO1, LIPG, IGF1R, SNED1, RAD51, EHF, MAST4, CLIC2, PIK3R1, PROS1, FXYD3, ISLR, ADH1B, CD163, ADA, GHR, GALNT12, PRC1, JAM3, RRM2, FRZB, MGST2, FAM50B, ZWINT, ZSCAN18, UBXN7, SYNGR2, RRAD, OAS2, ERBB3, OGN, FBLN5, MT1H, SLC39A4, ORMDL2, EGFL7, MT1G, MYO6, PPP1R12A, GMDS, ARID5B, CLIP3, ITPR1, MT1E, DCN, HMMR, GPM6A, NAB2, MT1M, GDE1, HMBS, UNKL, EFHD1, FXYD6, PRNP, STAT5B, DCAF16, CXCL3, ADK, TMPRSS3, GSTM5, CDC20, PKP2, SPAG5, MYO10, CBLC, TGFBI, SMAGP, NAALAD2, PLS1, ZNF91, ADGRF5, ABCG2, PSAT1, PLA2G12A, NUDT11, AOX1, UCP2, MUC1, RPRD1A, APEH, DCTPP1, RAP1GAP, DDAH1, ZBTB38, TRIM14, AREG, LSR, MLEC, LRRC2, CCNB1, DIS3, NCAM1, ARSA, OSTF1, MYBL2, NINL, BORA, ABCC4, MET, CDH1, LMNB2, HOOK1, LIMS2, ABCB1, CSTB, MIPEP, IL7, SYNE1, DENND2B, CKS2, TSPO, PLA2G4A, PGM5, TLR3, NBL1, REPS1, MFAP3L, CHRDL1, ZBTB20, MAMLD1, NFASC, PGD, SYK, KIF2C, SCD, CCNO, SMC4, TBX3, TOM1L1, SYNM, HJURP, KCND2, FZD5, EIF5A, KLHL21, SYN2, TOP2A, CDKL1, CST6, CDK2AP2, TUBB4B, ABHD5, PNP, CDIP1, STK17A, NAP1L2, HOXD9, CARMIL1, ZBTB16, JADE2, ENDOG, DSTYK, TGFA, HMGB3, EZH1, CAND2, EPS8L2, SNCAIP, MT1F, LMO3, MTHFD1, CACNB2, DES, ASPN, TALDO1, PDGFRA, TNFRSF10B, STARD13, FOXM1, TTC28, IVNS1ABP, SETMAR, VAMP8, GSR, CYP1B1, TUBA4A, ENTPD3, SH2D4A, KIF20A, VDR, TSPYL2, IL1R2, PDGFRB, STXBP1, RAB25, DDIT4, DUSP10, DNAJC12, ZFP2, SLK, TRIP13, MT2A, SQLE, ZNF135, GAREM1, KCNK1, MT1X, SCNN1A, TRPC4, BIK, PSIP1, AP1S2, SFRP1, C1orf21, EVC, ZNF136, PAPPA, CCL18, PADI2, SLC1A4, SLC31A2, CSDC2, TEK, MYH11, SOCS2, PGAP6, HSD17B11, FGF2, CTSC, PNMA8A, ZMIZ1, KRT18, EMX2, F2RL1, CXCL9, WWC1, C1QBP, TSPAN1, KCNJ2, SLC15A2, ISG15, SETBP1, ST8SIA1, ALDH3B2, PCK2, SGCE, DET1, JCAD, EMCN, KIF11, GMNN, NTRK3, HNMT, FYCO1, SLC25A10, RECK, SMAD3, HMGA2, NEK2, F11R, CDCA8, LAP3, RIPK4, TLE4, TK1, WT1, ENO1, PLK4, TXNIP, FBXO17, SMPDL3A, BID, ZNF302, NDC80, CFB, CAPN6, IGFBP6, DCXR, LDB2, MST1R, PCP4, PERP, MTCH2, ST3GAL5, SAR1B, ATP6V0E2, CCDC69, MPHOSPH8, MAL, CA2, PHLDA1, S100A10, CRYBG1, CTSB, MAGEL2, PBX1, MCOLN3, GAS1, HOXD10, CRYBG3, STEAP1, PKD2, PDE8B, TCEAL1, SFN, GATA3, EPPK1, PAFAH1B3, TGM2, IRF6, ITPKB, DIXDC1, FANCI, ROR2, KCNN2, C2orf68, C1GALT1, ZNF506, ALMS1, LLGL2, ERBB4, MYLK, OLFML2A, TAP2, TYMS, ICA1, ETNK1, TMOD1, FOXN3, PRUNE2, RMDN1, GINS1, MMP12, COL6A1, LAPTM4B, KLF2, ZNF665, CCNE2, MRPS12, ADIRF, KPNA2, ANK2, IGFBP3, CCN5, S100A11, MAPK13, PPA1, KCNMA1, MALL, LOXL1, CDC45, ADGRA2, PHLPP2, NOP16, PDE2A, NEDD9, ENC1, DBI, CAPG, ACSM3, ADAMDEC1, ZNF667, TRPM4, CDKN3, IGF2BP3, H1-2, GALE, DENND5B, MREG, CEP135, PLCE1, SALL2, LAMA4, KRT19, SLC37A1, PAWR, HOXD4, OSBPL3, AGR2, NOVA1, PSMB10, CTSS, RCAN2, GADD45G, RNASE4, ITPR3, SCARA3, CDK5, CDKN1C, PRAME, RACGAP1, DYNC1I1, TLR2, GCHFR, MTMR11, GALNT3, AEBP1, FGFBP1, FXYD1, TIMELESS, FKBP11, SLC67A1, ATM, HSD17B6, SH3BP5, LYN, DHCR24, PIERCE1, PTGER3, ENPP2, SH3PXD2A, RASIP1, FERMT1, TMEM47, ASPA, TACC1, CALHM2, PBK, ZNF248, BCL2, ANKEF1, BCL2A1, ZCCHC24, STEAP3

Column: jcav11p0716s2.csv--Unnamed_0; jcav11p0716s2.csv--symbol
Caption: Table S2: DEGs of GSE17025  Click here for additional data file
Genes (2325): RRM2, APOL1, UBE2QL1, CEBPG, KIFC1, IGFBP6, LOC728392, BEND6, MPP7, ST8SIA5, FDXACB1, ERG, NFATC2, TTC14, APH1B, FAM13C, ATP6V0A4, CENPT, AASS, DFFB, KBTBD12, IRS1, SFN, ECRG4, ADAMTS15, SYCP2, LCAT, DACH1, SIX1, FKBP5, FREM3, ZBTB7C, RHBDL2, PSMA3, PGD, NEK2, FGFBP3, HMOX1, GARNL3, RPP25, FLRT1, PCDH7, SNRPB, IQCN, TUBB, RAB3IP, KIF4A, FBN1, GPR22, STX18, DYSF, TRH, ZBTB46, MTMR10, IDH2, AKIRIN1, DDX43, SETBP1, CCDC142, ZNF367, ZDHHC17, MTCH2, LOX, SOSTDC1, LDB2, FRRS1L, CDK7, KIAA1328, IL19, SHISAL1, RLIG1, PIK3R3, RPS6KA5, CXCL17, UBAP1L, MROH8, C3orf38, N4BP2L1, ARHGEF9, SAMD4A, GSTM1, PKM, SLC6A8, ADD2, MBNL3, GAL3ST1, RBMS3, MIF, LUM, ALDOA, CLMP, ZNF334, LMNB1, SACK1C, ABCA8, SAMSN1, ELF5, LRRIQ1, ARID4A, GINS1, P2RX3, ADGRB3, PACC1, CHEK2, NIPAL2, DLGAP5, LRRC14, F3, PDE6B, KIAA1217, MROH7, RNF180, ZNF76, SLAMF8, DDX19B, MRPL42, SCN9A, GAS6, DCT, P2RY14, TMED4, CDC25A, GCM1, CFAP54, SLC1A1, TFF3, CXCL5, LAMP5, B3GAT1, PRICKLE1, NDE1, MAT1A, DEPDC1B, ESR1, HSPH1, SATB1, REM2, THEM4, RFFL, SDC1, AP2S1, ZNF157, TBX15, ATP2A3, CXCL11, RADIL, AOX1, NETO2, FAM110A, DMD, FYRD1, GPR160, DCN, TCN1, HOXB13, PI3, RAB9B, ZXDC, SEPSECS, PAX2, ZNF835, KIF20A, EZH2, PWWP3B, ZNF578, CCNL2, ARHGEF10, EFCAB6, SLC28A2, BAIAP2L1, CENPN, GPAT4, UBE2V2, SPP1, USP51, TBC1D24, PHLDA2, SEMA6A, FLYWCH1, CNN1, RNFT2, ZXDA, LDHA, SCUBE3, ZNF540, CSPG5, NLGN1, TMEM38B, AIFM1, KIF2A, DENND1B, PALMD, ZC4H2, EDNRB, SLC2A1, TTK, MR1, KCNS3, XG, VWA1, KLF10, GPSM2, AMT, NBL1, CENPV, BGN, OSBP2, ADAMTS13, RGS22, RBM34, C14orf132, AZGP1, ENO2, PTPRD, DNAJC12, TIMELESS, SGPL1, HAVCR2, KPNA1, RMI2, S100A7, HES6, SDR39U1, IGFN1, PDIA2, SLC7A11, XYLT1, VSTM4, CD200, LHX2, CATSPERD, DNAH1, C12orf57, S100A11, NDP, EML4, PDE7B, LTF, S100A10, ABTB1, SLC1A5, IVNS1ABP, MANEAL, CNTLN, LAMB3, AMDHD1, HILPDA, BCL2, MXRA8, BST1, PDGFD, EN2, PFKFB4, SAPCD2, LRRK2, COL11A1, RAD23B, ID4, TTC39A, RBP7, PLEKHS1, NNMT, SRSF6, TP53BP2, S100A2, LZTFL1, PMM1, ACOX2, GSAP, PAN2, PHLDA1, CDCA3, ZCCHC7, MGST2, PARP8, RGS7, RNASE1, BCL2L14, TPM4, KIF17, CDC16, TMEM121, TFEB, CUX2, OSR2, DHFR, TGFB1I1, KCNMA1, DPY19L4, ASCL1, TTYH2, KAT2A, OTX2, NIM1K, PTPRN2, CLEC11A, ZNF34, SELENOM, NCALD, HMCN1, ZNF780B, MUCL1, P2RY1, ADAMTS17, RELT, DMP1, SH3BGRL3, CENPF, TAGLN2, HS6ST1, ALDH1L2, RMND5A, ORC6, TSHZ3, PLA2G6, PKD1L2, RUSC2, RARRES2, CXCR2, ARHGAP28, STXBP2, C16orf89, FBXL22, L3MBTL4, NDN, BKGD, HACD1, BLCAP, VWA3A, SACK1D, RAD51, CFL1, RORB, BTC, COMMD6, SAMD11, SMAD5, TPST1, PHYHD1, ZNF215, OR51E1, WNK4, CDC45, UBE2I, CCNJL, EFNA5, SLITRK5, OTUD1, RIMS1, TCF21, CA2, EGR2, ZNF229, AVPR1A, ARSJ, DCAF4L1, NANOG, RIBC2, BEST4, NCF2, MFSD2A, CLGN, MGP, FJX1, GSTM5, PID1, TMEM100, LILRA5, DORIP1, FOXM1, TIPE1, ZFP36L2, ALYREF, BCAP31, AMBP, MSX1, UBQLNL, C1QTNF7, ROR1, CACNA1D, NOVA1, IRGQ, PER3, PPP1R14A, MZB1, CEP290, CNRIP1, SERPINH1, SGO2, ELAPOR1, DENND5B, C4orf54, DHX58, SPICE1, ADAM23, CTHRC1, RBM19, C1QB, LCN2, THRA, ABHD2, ADH1B, GAS1, RASD1, LAMA2, SLC5A2, MAT2A, CYBA, GATA6, IQGAP3, LRRC34, ADAMTS18, PDE2A, PCDH10, SMS, IGF2BP3, ARLN, NAALAD2, ALPP, PDLIM3, MYL9, ATOH8, FANCI, PYGB, IBSP, DUOX1, EPHA3, NUP54, TRPM8, SIPA1L2, RTL5, RFNG, CDCP1, PFKP, APOBEC3B, NOL12, C11orf87, RASSF8, SPON1, BTNL9, CXCL9, LRRC20, TMEM132C, MRPS12, FN1, CCDC198, OAS1, GINS2, NPL, ING5, SPINK5, MSS51, NAALADL2, DDIT4, SMAD9, TTC17, TYRP1, FAM181B, SOX7, HNRNPAB, RAPGEFL1, FMOD, ESCO2, PEG3, CDH3, KLF4, KIAA1210, CACHD1, TLE2, TSPAN2, CDCA5, RERG, CNTN1, ADAM22, DYNC1I1, JAZF1, BSG, SPC25, SLC44A5, CEACAM6, ACE, LPAR6, CEP85, ZC3H12B, ERMN, GGT7, DPYD, MAD2L1, PTGER3, FAM111B, LMNTD1, AKT1, MAPK13, GDPD3, CRISPLD1, SERP2, GNG7, LOXL4, SDF2L1, SELL, UBASH3B, COL16A1, SFRP2, GLYATL2, CTSV, ANPEP, F10, COL23A1, ATP1B2, HOXD11, PRKCQ, TMEM200A, CDC25C, SGTB, KANK4, MATN2, ZEB1, IL12B, DACT2, SYT14, HEATR3, IGSF22, MAN2B1, CHRD, SFTPD, KRTAP11-1, SCN5A, LGALS4, SERPINF1, CENPU, CABCOCO1, ANGPTL1, TAF9B, TLE4, TIGD6, MCM10, MTHFD2, EPHB6, ITGBL1, CDC42EP5, ATG16L2, RDH10, ALB, CST6, SH2B1, FCGR3B, KLK11, NETO1, TUBB3, RNASE6, RGL1, CLTRN, FAM3B, ETV7, TRMT13, ASPN, DCAF12L1, ISG15, SCRN2, WFDC1, SPINK7, PTGIS, H3-4, PPP1R14C, DMAP1, RNF145, CCDC158, PIDD1, LRRC2, CIBAR1, ENTPD7, SPN, MUC4, SLC4A11, GNRH1, PRR36, CKAP2L, TNFRSF21, ABCG1, PRPF38A, KLK10, SGSM1, ANXA3, KIF23, GIMAP2, HEY1, PIMREG, MUTYH, RNF128, SIX3, CHST6, MEOX2, PCDHB7, CCL20, HMGA1, GLI1, PF4, PLS1, PDLIM4, SERPINB5, NEXMIF, ZNF273, FAT4, KLF16, FGF7, ACTR2, HACL2, ZDHHC2, AMMECR1, KCNMB2, ERICH3, SMIM11, CATSPERE, KIF2C, TNFAIP6, PPFIBP1, DNAJC5, PAMR1, TUB, WDR20, FOXG1, ITGA1, NR4A1, C8orf34, VAV3, BUB1B, VNN1, ICMT, SCRN1, CEP15, C1GALT1, COL27A1, ZNF311, R3HDM4, KRABD1, EDN3, KIF7, ARHGEF28, GCH1, PRKAR2B, PGAP1, GRHL3, FXYD1, BOK, KIF1A, KLHL32, SLC31A1, GLT8D2, ELAVL2, SMIM21, IKZF5, EMB, PTPN20, F2RL2, ECHDC3, TLCD5, TMEM171, ATP1A2, ZNF135, GPALPP1, FBXL13, CMYA5, PCNP, CAPN8, PELI2, TDRD1, CORO1C, GAPDH, NR4A3, LGSN, PRSS35, DLX6, HOXC8, AICDA, CNTN3, TRNP1, PECAM1, IGSF9, ANKRD46, TTC6, NUDT6, RSBN1, PMCH, LIMK1, ZFP3, PDE5A, ARHGAP20, COPA, NUDT12, S100P, SETD6, CD93, GREM2, BTBD8, WDR27, KCNIP4, RSAD2, TMEM243, CDCA8, TRIM4, UNC80, MYCBPAP, SPAG1, MAN2C1, GRK3, ST3GAL5, NUDT2, MAL, HUNK, ELFN2, OLFML3, PCCB, ATP6V0D1, ADGRD1, TMEM91, CDK1, APOE, TMEM131L, PLEKHH2, FAM50B, ANXA1, COL9A1, NQO1, SAMD3, CCNE1, OGN, CYP2E1, DSP, NPHP3, WDR17, CXCL8, HLX, HCLS1, ALCAM, PLK4, FUT9, KCNJ2, LDLRAD4, CSAD, SLC47A1, SRPX2, SULF1, FPR3, C3orf52, MS4A4A, ZNF662, ZNF527, PDIA4, HSPB2, KYNU, SCARA5, HAL, PFDN5, DNAJB6, ACAP2, MROH2A, TGFA, PIF1, ERAP1, ZIC1, SYN2, RUNX1T1, RGS7BP, SLC27A6, ASAP3, KLF15, TTC33, SCUBE2, TSPAN17, ZNF230, WT1, GATA2, LTBP4, CDH18, GRP, SLC26A4, RAB3D, FREM2, WBP2NL, BBS10, LOC100129098, MINDY3, ANKRD23, ZC3H12C, RLN2, CLIP4, PLA2R1, SMYD5, TCIRG1, CYP39A1, FREM1, QSOX1, MFSD6, TRIP13, RAPGEF4, PFN1, CXCL10, ZC3H6, SLC5A12, SLC28A3, FBXL7, NME8, COXFA4L3, NCAPG2, KIF12, PRND, CCSER1, PEG10, ENC1, CCN4, WDR24, SHLD1, MYH3, CPED1, PPP1R37, CCNB1, PLSCR4, SIAH3, NUDT11, ECM1, SRGAP1, TMED6, LRP2BP, ADIRF, GNL3L, MAP7D2, SALL1, PSMB9, BHLHE22, LPIN3, FPR1, CHDH, ZMYND10, RNF43, DUOXA1, HK3, SLC7A6, TPX2, FZD1, TIGD4, SYNDIG1, TMEM64, MAP3K20, AGER, SOCS2, GAS2, PRC1, RPL35, SYNPO, SDR42E1, CELF6, SEMA3E, ANOS1, NOX4, VXN, NCAPG, PAIP2B, H4C8, DUSP2, PAPPA, LPCAT1, GPM6A, GLS2, PAPLN, SPATA18, C1orf116, NT5M, INHBA, ZNF703, BNIP3, RAB8B, LPCAT2, LETMD1, CYP1B1, PCDH18, CES4A, TRIM36, RAMP1, CD36, CCDC88A, CPQ, ATF1, PHF21B, AAGAB, HLF, TYMS, DBNDD1, GPR173, RHOV, ARMCX1, COL4A1, ZNF718, B4GALT5, ATP1A1, GLT1D1, TLL2, PLP2, PDZRN3, TIPARP, BCL2L10, HEY2, ST3GAL1, PPP1R16B, SLC25A46, SLC7A3, RASGRF2, GJA5, HK2, SLC9A9, MSN, HSF4, RNF183, JUN, CENPM, ADCY5, ZNF564, BEND7, PDCD4, SGCE, GBP5, SP4, USP30, VILL, CWH43, SHC2, PLN, RPS9, TK1, ANKRD65, SLC2A5, DHCR24, TMEM98, CKS2, PKDCC, L3MBTL1, LOXL2, ADM, ZNF439, MAGEA12, SLC49A3, FCHSD1, TGFBI, CXCL12, CAPS2, NME3, FRZB, ZEB2, SLC26A1, FOXC1, ADHFE1, CYBRD1, CRELD2, JUNB, BMP7, MMP12, CDHR1, PPFIA2, HSPB1, TMEM238, NMNAT3, TBC1D32, P3H3, SLC25A27, NUF2, TMEM132A, LRP2, LILRB2, SEZ6L2, SPMIP4, SPAG6, FOXA3, TCEAL2, TMEM108, RPL10L, GADD45B, DSEL, SLC52A2, SLC6A3, HP, TRIM31, BHMT2, SORT1, GRAMD2B, KLHDC1, SERPINE2, ANGPT1, CLCNKB, ZNF572, TASOR, MFAP4, MAN1A1, MAD1L1, TDRP, WNT2, CNBD2, PRTG, SCEL, UBE2U, ANXA2, XKR6, PYGO1, CD160, NTRK3, FAM169A, FABP5, BRCA1, DPPA5, SLC26A9, LAYN, MTSS1, C8orf88, MND1, GALNT2, IMPACT, KLHL31, VIPR2, CLDN8, SENP7, EPM2AIP1, ADAM28, CKAP2, DMBX1, ZBTB47, PDAP1, OTUD7A, C1GALT1C1L, ANLN, CLN6, THBS1, RASSF5, ADIG, ESPL1, SLC16A10, DLX5, TOP1, EFEMP1, CYP4V2, AKT3, TMEM232, SYTL3, TSPAN31, VPS36, SMIM5, MPDU1, NRG2, KLHL13, EVA1C, PPM1M, CENPE, RAMP2, ZBED8, LFNG, ZNF83, CSF2RB, LRRCC1, SLC6A14, CYP2C8, CA3, ESM1, UPP1, EPHX2, METTL3, HEXD, ICAM1, YTHDF2, SLC12A2, CCDC6, DOK3, CD163, EGR1, SIM2, KIF26A, NBEA, TACC3, ETAA1, ENAH, LSAMP, KLF8, RAD52, HAPLN4, HSP90B1, MT1G, PBK, NSF, NGFR, METAP1D, KLF11, FOSB, LEMD2, REM1, VSIG1, KPNA2, ZNF502, H3C11, PRDM6, MCHR2, COL6A6, KERA, MUC15, ANKRA2, C15orf62, MTFR2, AFAP1L1, KCNK2, CPB1, SLC6A2, SCO2, COL2A1, CCT5, CHD2, FHL1, YIPF5, STIP1, APOC1, PDK4, ZCWPW1, PRRG3, EIF1B, MCOLN3, FANCB, PEX3, PPP1R3E, ANKRD45, CHGB, TEX14, PON3, TBX3, GALNT17, ADGRL3, MILR1, CHRDL1, TFCP2L1, ATP7A, TRPV4, TIGAR, SLC16A11, PDIA6, RAB33B, ACKR1, OAS3, SMIM10L2A, HHIP, IL31RA, MTERF2, CYP24A1, FAP, ANAPC10, DSG4, SLC26A7, ANKRD2, HCFC2, NCR1, CTSF, EIF4G1, EIF2AK1, NXPE3, TTC12, PHYHIP, EYS, HNMT, DEFB124, TSLIG3A, MSTN, FAM76B, SLC6A1, MESP1, SLC25A35, MYBL2, SNX10, NTN5, CCDC89, LMNB2, LETM2, ARF3, CALML4, IGSF11, MTMR11, ZNF559, SCGB1D1, SFRP4, ST8SIA1, HMMR, EDNRA, MEIS3, SPDYA, ADPRHL1, TNFRSF17, TMEM158, ERRFI1, MYC, ZNF442, SLC38A11, GABRP, TLCD1, JAM2, CSPG4, RXFP1, MICAL2, TSPYL5, SSPN, ZBTB38, MATCAP1, HFM1, UHRF1, GFRA3, TNNI3K, HSD17B11, SARM1, TMEM170B, KRT8, FOSL2, PSMA7, RRAGD, RPS14, CA12, DPH7, COL5A3, CAMK2D, UBE2M, CDKN2A, RCBTB2, GSPT2, COX20, HOXA11, STEAP2, NEDD4L, LYPD6B, SLC24A3, PINLYP, GRAMD1C, PKMYT1, ZNF300, MXRA7, KCTD15, MMP10, SDS, KCTD12, HCAR3, LAPTM5, IDO1, CEP55, ENO1, PRKCA, S1PR3, TOP2A, SLC16A1, GREB1, KCNJ15, DRC11, CRYBG2, WAS, EVC, UNC13C, NTN4, ZNF337, SLC7A5, GRIK2, GPX2, NDST2, SNTB1, ERCC1, RNASE4, EVC2, PRSS12, CDT1, MICA, CEACAM5, PRKAG1, COL6A1, BICDL1, MCCC2, ITIH4, KIF18B, GPI, CA11, PNKD, TDO2, GLIPR1, GNAL, COL28A1, ADTRP, RCC2, GALT, GPR158, ARSG, CCDC190, TIMP3, PDIA3, NIBAN1, ABCA3, PIWIL2, ANO4, PRKD1, SUN3, FES, PDGFRL, PLIN5, IGFBPL1, MED30, IFITM10, SLC16A6, GPR15LG, HIPK2, RORC, KCNT2, PPP2R2C, RBM43, CLEC2B, PRRX1, PPIB, ARPC1B, NICOL1, OIP5, BORCS7, NPDC1, LEFTY1, PCLAF, ZSCAN26, TCEAL7, POC1A, ZFPM2, ANK2, FAM78B, ASXL3, ZNF385B, PEX1, PAK3, PROK2, TMEM101, UBE2F, SOX17, PLTP, SCGB3A1, IGF1R, PDCD5, PTGFR, SMPDL3A, KRT80, GATM, PSMC2, EPPK1, FBXO15, EFNB1, CCN2, CD38, WARS1, E2F2, ADCYAP1R1, KLHDC2, KCNH8, TRO, LIN28B, RAB6A, MINDY2, LAMP3, NAP1L3, ASTN1, ZNF717, NYX, STON1, NALF1, RGS16, PLAC9, MAGEH1, HS3ST3A1, MARCKSL1, BCHE, DPEP1, GGN, CENPO, ATP10B, NSD1, SLITRK6, MME, MEGF11, MTARC1, KICS2, YKT6, CATSPERB, ABCC8, TMPRSS4, GFUS, PROX1, TAS1R2, HJV, ASPA, CCN1, SPATA20, PRUNE2, TGIF1, PLAA, FASN, FOXA1, GLRX, SMAD4, KCNJ5, PSMF1, GPR137B, RBM4, PCP2, FKBP7, CSTA, HOXA10, MICU3, CFAP126, TNFRSF19, ZNF485, SLC16A9, ZMAT1, NEDD9, RAC2, SHISA9, ESRRG, CFAP157, PLAG1, VWDE, KRT6B, STAT3, TUBE1, RADX, AURKA, CENPK, GZMB, CXXC4, BBIP1, SERPINI1, TAFA5, SGIP1, ERO1B, SLITRK4, KIF15, CCDC85B, APLN, CEP68, FGF13, ZWINT, LIPH, VAMP8, GJA4, POU2AF1, TICRR, IGF2R, COL15A1, PLCL1, GASK1B, D2HGDH, MBNL2, CFAP298, CELF5, SHCBP1, CFAP70, B3GNT3, UQCRC1, C8orf82, GALK2, ECT2, VDR, IARS2, GNG11, ZNF853, PLA2G7, CDNF, WDR86, TNS2, GDAP1, ACSL5, PRDX1, RNF182, STMN3, BRCA2, RAPGEF1, FBXL15, CBX7, KIF21B, MFSD8, EFNB3, SLC27A4, FCN3, GPR85, S100A8, ALDH6A1, CALY, KCNN2, FCRL4, LTB, PRCC, CENPI, CIRBP, MMP1, C5, ROBO3, FGB, BLM, PTGR2, NSG1, TBC1D10C, HPGD, SPMIP8, LHX1, WDR72, ZNF114, FGFR2, NDC80, KRT31, TSPOAP1, CDCA2, ZNF667, AGBL2, RFWD3, MYRIP, TRAF3IP2, MAP3K1, PTH1R, SELENOI, EAF1, AKR1B10, CXCL6, ECHDC2, PCDH17, NEURL3, ZFP92, SIX4, CTSC, MBIP, KYAT1, BHLHE41, SPATA6L, SKA3, FGD6, GLRA3, ITPR2, FOXL1, ATAD2, PLD5, HACE1, SPARCL1, ABHD17C, SLC36A1, MATN1, PRAME, ICOS, FGF2, NAV3, CDK10, ZIC2, EXOSC8, RAPGEF3, SNED1, ZNF506, ZNF404, CX3CR1, THY1, CHGA, CLDN7, ERO1A, FAM110B, SRC, WIF1, IFNG, NDRG1, PLA2G4C, BCL2L15, FBXL18, VSIG2, MSANTD2, MAGEL2, IFI27, ADGRB2, CBLN4, EPDR1, FANCA, RSL24D1, HOXD10, SIDT2, EFS, CCDC24, TFAP2A, CECR2, SLC22A17, SLC38A1, ARGLU1, FCRLB, ACCS, PRICKLE2, ETS1, TOX2, ZSCAN12, NSUN7, DTL, ME3, EXO1, NOL4, SMIM24, GGCT, NEIL3, ERCC6L, CGNL1, PRRT2, FAIM2, PLAGL1, DUSP1, ITGA2B, ZNF837, ADGRG2, IPCEF1, RPS11, PACRG, E2F7, OSR1, ZNF471, HOXC6, ANKLE1, F5, GPRASP1, COA5, MASP1, RTCA, PSMC3, BCAT1, SCAI, EMILIN1, KNL1, TENT5B, LXN, TMEM225B, TRPC4, CFAP410, C22orf15, KRT15, SRRM4, PPP2R2B, BUB1, GRIK3, YBX1, IDNK, RBM20, GATAD2B, PTTG1, OAF, ATG5, CD3G, SERTM1, BRWD1, HERPUD1, RAB11FIP1, RBFOX3, XPO5, SEC16B, RHOJ, EIF4A2, TMOD2, SEL1L3, CYP46A1, FOXA2, BTBD18, AK4, YWHAH, SOX6, DCHS1, SPDYE2, LIFR, BBOX1, SEMA5B, PIP4P2, PRR5L, UBE2T, COBLL1, FAM184A, BIRC5, KHDC1, HBB, KCNA5, MDFIC, LYPLAL1, PSENEN, TMEM163, KRTDAP, SYNCRIP, RFXAP, SLC7A2, STC2, ANKRD49, ATP8A2, POLI, KIF18A, ANKRD22, MISO1, CFH, AOC1, ATP11B, BST2, CDH11, WFDC5, ATP8A1, NMT2, BUD23, ZNF324, RAD51AP1, ATF2, TCEA3, AURKB, P2RY12, F12, OLFML1, TXNIP, SLC45A1, ZDHHC15, GSTM2, MMP9, SPAG5, FAM171B, IL1RN, SLC19A3, H2AC17, P2RX7, UBE2D2, MYO1B, AFF3, CXCL1, KRTAP4-7, C14orf39, NDNF, ASMTL, SFRP5, YPEL4, CCDC8, CD28, CRACD, VDAC1, THAP2, TPST2, TYMP, P4HB, GLIS1, PSMD1, CPXM1, SCML1, GMDS, FOXN4, TMEM120B, KIZ, CNTN4, AMOTL2, ASPM, ABRACL, RGS20, PRDM11, ONECUT2, DIAPH3, TWIST1, H3C8, CD1A, ZNF891, HSPA6, NHSL1, ANGPT2, E2F8, COL4A4, FGF1, PCED1A, SLC27A2, NCAPH, ANO5, CASP12, CASP9, NACAD, PLCL2, CAVIN2, ELOF1, WFDC3, RNPC3, RGS5, COL8A1, LIN7A, KAZALD1, PABPC5, TUNAR, RUFY2, UBE2H, KCNA2, SFRP1, SOX2, TSHZ1, USP53, NRK, KIF5A, CCL18, DYNLT2, TWIST2, CDC20, FUBP1, MAMDC4, SYNE1, THNSL1, AXIN2, GPC6, PNISR, UCKL1, DRAXIN, NPAS3, PTCH1, NLRP7, GULP1, PAM, SPSB3, FBXL3, CMKLR1, DUSP26, TTL, LEF1, CACNB2, GOT1, SSBP2, TRPC6, CCDC85A, ADRB1, PNP, TNFSF11, ANO1, CPAMD8, LYRM9, RHOH, CDH2, IDUA, FUT3, CAMSAP2, RNF207, TSPAN4, SOD3, MAGEA4, NUDT7, SMARCA2, ART3, CSMD3, MAGI2, C10orf143, PSMD11, STAT5B, FGFR4, CXCL13, GFPT1, HGF, PCDHB15, GSTT2, HSF1, POU2AF3, PDPN, E2F1, OAS2, MISP, CYS1, HES2, CDC7, PPM1G, RETREG1, GNB5, ABCG2, RBPMS, HIC1, RBM11, FOXL2, ZNF446, VCAN, TCHH, WNT4, FOXRED2, ENPEP, CAPN3, LRCH2, TCP11L1, ABI3BP, SMAP2, CBFA2T3, PCBP3, PAGE4, DEPDC1, RDH5, ASPRV1, NEK10, EGR3, GRB14, COX7A1, TUBB4B, KLF2, GALNT14, SNCAIP, FSTL3, PDGFRA, HJURP, C7, SLC2A10, LMOD1, CR1L, COL9A2, PYROXD2, PAPSS2, MKI67, CCDC110, CHCHD5, GYG2, PIGL, TMC5, C2orf92, UXT, ROCK2, DPY19L2, NAP1L2, CYP2R1, EZH1, CACNA2D1, TUSC1, KDM6A, VEGFC, IFI6, TCEAL1, CD82, IGDCC4, SERPINA1, ADAMDEC1, PJVK, CACNA1G, ESPN, PAX6, NAV1, POLQ, ATP8B3, ULBP2, ARMCX4, C4BPB, BTG2, ACD, CRBN, RPS6KA6, E2F3, KAT2B, RUVBL1, NPAP1, STIL, NUMA1, KRT24, IL20RA, RGN, TGM3, CCDC160, IL21R, FAM178B, ID3, HPN, CAPN13, FOS, TNFSF10, FAM24B, GRIN2D, GPR83, TRIM45, TSC22D1, TRAM1L1, IHH, IL18, MMP26, STK32B, STAM2, KLHDC3, GHR, GCLC, MBLAC2, INTU, LRRN1, ANAPC4, MELK, SLC41A2, DOP1B, ZNF626, FAM228B, CEACAM7, MYO15B, UBE2C, DNAAF10, INPP5D, CDC20B, ATP6V1B1, SMOC2, SPOCK3, RPS27A, THSD7A, SNX21, ZFP36, ST13, LPAR1, AMER2, LYPD8, ABCC3, PTN, ZNF711, DUSP10, SORBS2, MITF, LRFN4, ADAM33, SPINK1, SLCO4A1, INPP4B, H2BC11, ZIK1, DGKE, TMT1A, NDFIP1, IL1R1, TRIM23, LIX1, LRRC75B, UGT2B28, MAP1B, ADRA2C, ABRAXAS1, TEDC2, EEF2KMT, DSG3, RSPO1, STRIP2, ITCH, ACACB, C2orf68, ST14, CYP4F12, CENPW, ZNF214, CCNJ, ST6GAL2, IFI44L, EFEMP2, SLC2A6, CHKB, CDC25B, FBXO17, GGTA1, FKBP1B, SLC9A7, KLHDC7A, OXR1, GAS7, BMPER, MRGPRF, COBL, WFDC8, FGFR3, NR4A2, NALCN, CXCL14, GTSE1, GOLGA8N, DDC, LYPD1, NR3C2, CRACR2B, PDK1, SLC22A23, RIPPLY3, ASF1B, ALPG, CCNB2, CDKN3, RPL34, CTNNA2, TMEM220, RUNX2, ZNF883, LENG8, IL11RA, RUNDC3B, JCHAIN, VWC2, KISS1R, LHX9, MOB3B, SLC16A4, GPR19, SLC5A9, PITX1, BEX4, FBXL16, MIGA1, KANK3, TMEM106B, AGO2, PDZK1, ZDHHC12, GABBR1, KRT6A, SELENOP, PCDHB5, ARRDC4, FCRL3, NT5E, ARPC5L, NEURL1B, PABPC4L, SH3GL2, RAB27A, FMO5, NR3C1, MAMDC2, HSPA4, ADAM32, ZNF571, GPER1, CCBE1, ENPP2, ARHGDIB, KIF14, TMEM132B, HS6ST2, SGPP2, GABRB3, DIPK1B, ATG4C, ARL10, COL4A3, CDC6, LRRN4CL, CEACAM21, KIF11, FAM162B, SHPRH, ITM2A, ALKBH3, HTR2B, NUDT1, PRDM16, PGR, VGLL3, PRDM5, MSX2, TGFBR3, ACSS3, S100A9, KCNT1, NUSAP1, HNRNPA3, FYB2, MAB21L3, NME1, RAD54L, ZNF709, ACACA, CSRNP3, APEX2, MT-CO2, SBK1, CFD, RPL11, PDS5A, VCP, BIVM, ZNF45, DIS3L2, GJB2, SEC61A2, RPS21, BNC2, MEX3B, MUC5AC, RERGL, GGT5, ID1, AQP9, ZNF22, GPAT3, TMEM47, COTL1, ZNF25, PNOC, EGFR, DTWD1, UBE2S, MAGED2, UNKL, ARPC3, MSMB, SLC13A5, CACNA2D4, FAM124B, PNPLA7, SYNGR3, SIRT4, DYNC2LI1, ZBP1, CTSK, SRPX, PSAT1, HECTD2, PLXNC1, TSLP, SCD, ZNF302, ATP1B1, ADAMTSL2, ATP10D, EMILIN3, ERFE, RIPOR3, THBS4, PGGHG, RASGRP3, ZNF658, IL10, BCL11B, OLFM1, U2AF1L4, ADAMTSL3, LRFN5, SEMA3A, PHEX, ZNF141, ZNF677, TM2D1, DNALI1, NLGN4X, IL6, CFAP91, SPAG16, PLPP7, SPC24, BEX2, ADA2, ECM2, ACADSB, NEBL, CHN2, SYAP1, JPT1, BEX1, NABP1, AOPEP, PF4V1, PRNP, AP1M2, SYTL4, ROR2, RBM24, FAR2, CTLA4, MALL, HAPLN1, ASF1A, CLU, KLHL23, IRS2, FLT1, ASCL2, USHBP1, LDHD, XKR4, GNGT1, MYB, ITGA10, CPLX1, KCNG1, TACR1, TCF19, ALOX15, OMD, DIXDC1, GOPC, NPR1, PMP22, LSM4, KRT25, NECTIN4, FOXJ1, ANGPTL4, IGF2BP2, TRPC1, PLCD1, ZNF503, LIN7B, SRARP, ZBED3, ENTREP1, GPR84, OAZ3, MGARP, C19orf33, KRT7, OTOS, FXYD4, DPP10, ZFP2, AKR1C2, DAB1, C3orf18, PRDM1, PGM5, TDRD6, PLAU, LIPG, TRMT9B, DPT, DPP6, GUCA1B, CCDC88C, ATF3, LDAH, ZNF550, WNK1, ENTREP2, CTSZ, IL4R, AGBL3, SEMA5A, SIM1, SHISA6, FBXL19, ALG13, SMTNL2, EFR3B, PRTFDC1, ALDH1A1, PRSS2, CCDC3, HSD17B3, PAX5, HSPA12B, ZNF784, VNN2
